Paper: PMC7417713
Source: Rummagene, which extracts columns of genes from supplementary tables. Genes are given as human symbols even where the study used another organism, and not in the table's order.

Column: JCMM-24-8930-s001.docx-0-Gene
Caption: Sciences, Indianapolis, IA, USA. Membranes were immunoblotted overnight at 4°C with corresponding antibodies (Table **S1**)  Supplementary Material  Click here for additional data file
Genes (5): PROM1 SOX2 GAPDH FBXW7 CD44

Column: JCMM-24-8930-s001.docx-1-Antibody
Caption: Sciences, Indianapolis, IA, USA. Membranes were immunoblotted overnight at 4°C with corresponding antibodies (Table **S1**)  Supplementary Material  Click here for additional data file
Genes (7): CD63 GAPDH PROM1 CD81 CD44 SOX2 FBXW7
